Gene lists read by software from the paper's tables and supplementary files (Rummagene). Names were converted to human gene symbols, whatever the organism studied; row order is not kept.

Genes (13): MT-CO2, MT-ND5, MT-CO1, MT-ND4L, MT-ND2, MT-CO3, MT-ND6, MT-ND3, MT-ATP6, MT-ATP8, MT-CYB, MT-ND4, MT-ND1
Column: 1471-2105-12-116.nxml--Gene
Caption: can provide such an ideal test set. Indeed, in animals the mitochondrial genome contains 1**3**  Evaluation of SiLiX performances on mitochondrial genes of metazoan taxaATP8ATP6COX1COX2COX3CYTBND1ND2ND3ND4ND4LND5ND6

Paper: PMC3095554
